Paper: PMC11101681 (part 6 of 25)
Source: Rummagene, which extracts columns of genes from supplementary tables. Genes are given as human symbols even where the study used another organism, and not in the table's order.

Column: mmc4.xlsx-SAINT_NT_SLD5_vs_HEK293-Prey; mmc4.xlsx-SAINT_NT_Analysis_SLD5_vs_NLS-Prey; mmc4.xlsx-SAINT_SLD5_NT_Results_interact-Prey
Genes (1321): RUVBL1 PRKAA1 TIMM44 JUP HUWE1 KPRP RAB1A PCM1 WAPL CAPN2 GNAS SNRNP200 CDK4 RPS27 PCBP1 RHOA RAB3GAP2 FBL UTP18 TP53BP1 HM13 AHSA1 MATR3 AP2A1 CNDP2 PIK3C3 TRIM28 NUDT21 CSK CCNB2 RRAGA GNAI3 CTNNBL1 PSMD11 PSMA7 SUMO2 SIK2 EMSY CDR2 RAB2A CLIC1 LRRC40 CTSD GTSE1 HBS1L GAPVD1 MLEC LARP7 NACA CYB5B PRMT5 FARSA WDR75 KMT2A CAPZA2 GLCE VTA1 ARID4A TLE3 CANX EXOSC10 PNP RPAP3 PRKAR2A FDFT1 TIPRL MYLK BRCA1 ORC2 PLS3 HSP90B1 RBM10 STT3A ZMPSTE24 ATP5F1B DDX6 IFIT5 NSFL1C PRC1 SRPRB HPRT1 EXOC4 HARS1 SLC3A2 RPL38 RIC8A GLUD1 BICD2 ARF3 DDX42 RPL7A SLTM CFAP91 TECR DYNLL1 RBM4 MRPS15 CMBL CFDP1 MAP1B SMARCA5 CHEK2 OBI1 ATP5MG SON YWHAE HP1BP3 LMNB1 TRRAP CCNB1 WDHD1 MYO1D TENM3 PFKM DRG2 HSPA8 RPL6 RPS3 TOPBP1 POLA1 PSMD2 DCDC1 HSPBP1 TAGLN2 SF3B3 NOL6 SETD1A UBLCP1 ELMO2 EEF1E1 RBM39 FAM111B ECI1 PRAF2 ABCF1 LDHA TPX2 PAK4 BROX CTNNA1 PREX1 MTA1 GTF3C1 NELFA XIRP2 CUL5 EMD MCM3 MPC2 CCDC154 ARPC2 RAB14 CHD2 STAT3 SEC61B RRM1 TTF2 TOP1 DSC1 FXR1 DPP3 SF3B2 MCM5 YWHAQ SHROOM3 PPP2R5D DVL2 PRDX1 PRPF40A PPP5C NCAPD2 PPP1CB NAE1 CTPS1 RPL28 CYFIP1 UTP3 NCLN LYAR EIF4A2 ARFGAP1 TMEM43 TTLL12 HNRNPU RPL13A RPL14 DSG1 CDK5 PFN1 SURF4 KYAT3 CISD1 CDC73 POLR2B TMED9 SWAP70 THAP4 ASNS RCC1 AP3B1 TARS1 CKAP2 UBFD1 CNOT9 EIF4A1 SLU7 YTHDC2 MYO1E NAA25 IMMT PA2G4 SND1 NAMPT EEF2 MYH10 RANBP2 SKA3 RPS11 ALDH18A1 MIF MDH2 HAUS6 SYNGAP1 CAMK2G ZC3HAV1 UQCRC2 CHD1L UBN2 CKAP5 AMBP MRE11 FAM3C PSMC2 TMED10 GOSR1 RPL10 HCFC1 CCT6A DIMT1 RPS15A PRPF8 DDX5 SORD PHB1 TMEM33 VRK1 RNPEP EIF3H MAT2A CCT5 SMC4 XPO5 SEC24C CDC42BPA APOO COPS7A IRAK1 DCUN1D5 CYCS MAP7D3 NAA15 AGAP3 MAP4K4 RBM25 ADAR KNOP1 SNW1 PAICS CDCA2 UPF1 MTREX RCC2 TARS2 RHEB CCT4 RPS27L TOMM40 PCCA PISD GFPT1 KDSR RRM2 BSG WASHC5 RPS4X CDC27 DERA LDHB HSPD1 RPL27 TSN MRTO4 ACTR1B AGTPBP1 IPO4 ALDOA ACLY CLTC DNMT1 NSF VARS1 NCOR2 TLN1 TOP3A BCLAF1 DCD GAPDH MACROH2A1 UNC45A DSP MT-CO2 RPL10A SF3B6 GON4L COIL CDIPT FDPS FKBP8 TARDBP RPSA TMEM205 PPP2R2A ATXN2L RBM27 INTS12 AP1G1 NUP210 EXOSC3 PRPSAP1 NIPSNAP1 CHD4 RPL19 USP7 RPS19 CCAR2 DHX30 WDR46 LRRC59 YTHDF2 KIF23 ACOT7 SF1 DNM2 PSMC5 AGPAT3 ERCC6L ARAF SNX5 ELAVL1 UBA1 HSPA4 RAC1 MYH14 NIP7 SMARCA4 PUS7 SERPINA5 DDX43 THRAP3 SERPINH1 AKR1A1 CDC23 MCM7 CNOT1 NDUFS2 S100A9 AIFM1 TUBGCP3 DDX21 CHAMP1 SFPQ TFAM CAMSAP1 ORC3 SFXN3 EEF1A1 SEC16A HSD17B4 SLC16A1 IARS1 RARS1 AIMP2 LRRC41 GNA13 APEX1 PRKDC ZFR HSP90AA1 FHL1 CHMP4B CCDC47 OSBP NCBP1 EEF1G EZR PRKACA EMG1 NUP205 SUGT1 RFC5 GATAD2B CORO1C RRP1B WDR6 ATP13A1 HLCS RER1 XRCC5 CDC37 HNRNPA3 SRP68 NUP214 KPNA2 TRIP12 SNF8 RO60 PSMB3 NOP56 UBAP2 ATP5MF RPS5 ENO1 ARHGDIA RPS8 ARCN1 STAT1 CD2BP2 DDX54 ETFB ILF3 SUMO1 DDX47 LMAN1 PYGL ACTR1A UTP20 MAP2K1 COLGALT1 EEF1B2 TEX10 SUB1 CDK2 PGD VPS35 EIF2S3 LRBA STMN1 STAU1 RAB10 PSMD7 TNPO1 TRAP1 CBR1 RPS20 LUC7L3 UBA2 RACK1 ANXA2 EML4 RBP4 PPM1A DNTTIP2 FANCI SFXN1 RPL34 ELOB AP2S1 PDIA6 NCOR1 LARS1 JAGN1 RPL7L1 KIF11 NXF1 ACTR3 RAD50 VAT1 ARPC4 PFAS SNRPC RNMT YWHAB SUPT5H AGT RBBP7 JPT1 YWHAZ TKT GPN1 CTTN DIS3 G3BP1 EPRS1 ARHGEF16 RUVBL2 APMAP PGM2 TRIM25 TJP1 AP3S1 KMT2C VCP MKI67 TAF9B HEATR1 IPO9 RPL7 NIFK BPTF SCO1 CHD8 RAB6A SDHB EIF3F HSPG2 HSPH1 TXNRD1 MYBL2 CPNE1 EIF3C ATL2 PKM DDX56 RPLP0 ZNF384 RPL13 EHD4 GTF3C5 TMPO DEFA3 CDK5RAP1 HMGB1 DHCR7 TIMM50 RBBP4 CARS2 SNX2 CSTF3 ACAT2 EIF3K POLD3 PRRC2A SIGLEC5 ATAD3A COX6C EIF4G1 NMT1 RPS2 TRIP13 PPAN ELP1 DBNL SLC25A12 CALM2 SCAF4 RPL18A SLC25A5 L3MBTL3 RPL29 SDHA FAM162A PPP2CA PGM3 XRN2 EMC2 DDX23 NSUN2 SAR1A KDELR2 PTBP1 MAPRE1 NDUFA9 PSMA6 ZC3H14 IGF2BP1 ITPR3 IBTK PRPSAP2 RPL3 AGPS POLR1B CYRIB IPO7 POLR2A LRRIQ1 CHID1 PRDX6 ESYT1 MDN1 H2AZ2 CC2D1A NAT10 TYMS SLC25A1 A2M RAB8A TFRC YARS2 FBLL1 SEC24A EIF5A MMS19 RAB13 COG2 TPI1 SGPL1 ADH5 SLC25A3 SPCS2 CMAS DDRGK1 PGRMC2 ESF1 SEC63 RECQL CCT8 MSH6 PRRC2C RPS16 EIF2AK2 MRPS11 GTPBP4 RPF2 DDOST ARPC3 HADH PABPC1 NOP14 VDAC2 H1-4 PALLD ACACA APBB1 PICALM ILF2 SMARCA2 TMEM97 LCLAT1 NOL10 DVL3 DHX9 KRT18 EBP PPP1CA H3-7 SALL2 PPIL1 KIF5B BLMH MTCH1 DCUN1D4 MPG XPO7 SEC61A1 PCMT1 HNRNPA1 NUCLEOLIN SMU1 ATP5PO CCNT1 GLO1 SF3B1 CLIC4 DNAJC19 PKN3 FARP2 PRPF19 PSAP RRP1 PLCG1 TSR1 ATAD3B ITPR2 ERLIN2 CHAF1A SRPK1 RPS29 SRP14 IFT74 FTSJ3 STAU2 ZC3H18 RDX UFL1 PDCD11 WARS1 MDH1 RPN1 BYSL RPL11 RBM17 SAP30BP RANBP1 UTP4 AFDN CCT2 U2SURP KARS1 NPEPPS NUDC SMC2 LTA4H USP39 GINS4 GCN1 TUBB AKR1B1 SERPINA1 PTPN1 RANGAP1 MACROH2A2 RBM6 TUBGCP2 PFKL DDX51 MAGT1 TBC1D15 ATP5MK PSMD12 TAF9 HK1 RPS26 PPM1G PRKAG1 EFTUD2 IQGAP1 KIFBP ANKHD1 IPO5 RBSN COPS4 ACOT9 PTBP2 CSNK2A2 CUL4A DYNC1H1 RPL17 CMSS1 ATP5F1A NASP RPL24 H4C1 SF3A1 TCERG1 CRKL ZNF512 RPS23 HACD3 MYH9 RBM15 DDX17 TOX4 SEC23B KNL1 CDK1 ACO2 BLVRA DARS1 FASN RPA1 TMX1 RPL15 UBE2N DDX39B GHITM FMR1 PRPF6 TBL2 WDR36 CD2AP TBL3 OAT REEP5 MMGT1 RAN PIAS2 MAD2L1 ANXA5 PC TBP KIAA1671 TOP2A PES1 JUN SRBD1 SART1 PWP2 ALDH3A2 RSL1D1 PSMD8 SEC23A PUS1 PSME3 WDR18 IRS4 TALDO1 GANAB CSNK1E SYNCRIP OLA1 TOP2B SPTBN1 AAAS DDX39A GPHRB RAB1B SCAMP3 ATP2A2 FRG1 EIF2B1 PTPN11 MOB1A SAMM50 RPS6 LIMD1 CUL1 PREP COPB2 TOMM20 RPS24 PYGB SPTAN1 MAP4 TCP1 ERO1A PSME1 ATRX RDH11 PDCD6 DVL1 SLC25A13 RNASEH2B VIM NDUFS3 ARHGEF2 RPL18 CUL4B MPDU1 CKB NEDD1 DNM1L ARL1 PTPA RPL12 PRMT1 RPS9 AHCTF1 TNRC6B GSTK1 TSFM CFAP20 PIP DHX29 TNRC6A S100A8 EIF3L MTA2 CAPNS1 EMC1 SERPINA3 EIF3D RTN3 DCXR DNAJB1 RPL23A NUDT19 PFKP LIMA1 BZW1 RFC3 METTL1 DKC1 PCNP STX7 DPM1 CPNE3 NAP1L1 EPB41L3 ZGRF1 MTCH2 ADNP HSPA9 NCAPG UBAP2L EIF3E KHSRP RAPGEF6 FAM50A LRPPRC PRPS1 PSMD6 STX12 NSDHL EBNA1BP2 HNRNPK TMEM63A MYBBP1A CSDE1 HSP90AB1 HIGD1A FUS PGM1 RPL27A MCM4 LIN54 EIF2S2 AHNAK MCM2 SNRPD3 SRP54 DEK AQR VAPA PSMB5 DARS2 EXOSC9 CKAP4 CLINT1 SCAF11 FAM120A CDK13 TOMM22 NCKAP1 PDIA4 FASTKD2 SLK NCAPH API5 TXNL1 CAP1 CNN2 ME2 MARK2 LARP1 PAFAH1B3 ANKFY1 ARF5 TPD52L2 HDLBP RNF168 NR3C1 SET SLC25A11 RPL37A STRN GEMIN5 IPO8 RRP12 NSUN4 PIK3C2A TUFM NOP2 SPART NUFIP2 ABCD3 HK2 EIF3A GDI2 HNRNPA2B1 B2M HNRNPA0 VAPB HDAC1 VDAC3 ARFGAP3 ZC3H11A YKT6 PCNA PSPC1 CBS COPZ1 PEBP1 CCDC25 CCT7 DDHD1 CMYA5 NARS1 ZNF207 SAFB2 EIF3G ACAD9 PAFAH1B1 EIF3B ATR CGN DDX27 EEF1A2 NUP93 SGO2 COXFA4 KIF20B POLD1 NAA50 H1-3 MTX2 TWF1 AP1M1 HNRNPUL1 ACSL3 CWF19L1 RPL8 ZNF644 PSAT1 CAD ARF4 ABCF2 SAFB BRIX1 ISOC1 GOT1 THOC2 KHDRBS1 EIF4A3 MAPK1 RPL30 RESF1 ATP1A1 UQCRQ MOGS DST PARP1 SMC3 BTF3L4 SFXN4 SEC11A CNN3 BCAP31 NPM1 ADSS2 NELFB SNRPE UBR7 SLFN11 VPS26A LIG3 XRCC6 LMAN2 MDC1 MCCC1 GINS1 FLOT2 BZW2 ATAD1 PRIM1 PDLIM1 AZGP1 ZFP1 ANP32B PRRC2B MTHFD1L RAB5C ST13 ECPAS PIGR VDAC1 POLRMT LANCL1 NDUFS7 AGL ZMYM4 RBM14 COPA MMUT GTF2I PITPNB GNA11 RAB35 TPP2 EDC4 SSRP1 CCDC22 AP3D1 GNL2 CUL2 PSMG1 PSMA4 RIF1 KATNAL2 RPL5 TMEM38B HDAC2 PRDX3 RAB18 FXR2 RPN2 EIF4G2 NNT SLC25A33 MGST3 CSE1L CACYBP PSMD3 NUP153 CLUH UBR4 PPIA CDC42 CYC1 RBMX SLC25A19 HTATSF1 YARS1 GSK3A SHMT2 ATP1B1 RPL22 NOP58 ABCE1 CHORDC1 NME1-NME2 MTDH DYNC1LI1 PSMC1 NONO CAPN1 ATIC H1-2 MAVS SEC22B RPL9 ACTR2 TAMM41 GPATCH1 SEC31A SRPRA PSMD4 KRI1 SMCHD1 ADSL DHX16 STIP1 PDCD10 PDCL3 NLE1 ALG8 OTUB1 VPS51 BOD1L1 DPY19L1 TBCB RPS13 AHCY DRG1 SERBP1 DAD1 FEN1 LCP1 AARS1 NKRF CHERP RSF1 CSTF2T SPCS3 HNRNPF EPB41L2 RAB21 DHX15 PPP1CC CKMT1A MGST1 XPO1 RPS25 SUGP2 EIF2S1 PSMB1 ANXA7 SENP6 ASS1 MTHFD1 PRCC GPATCH4 BCR EPHX1 PSMD1 SUPT16H FLII POLDIP3 PLD3 CALML5 GART SLC1A5 GOT2 COPS3 RPA2 XRN1 ATP1B3 RAB5A SLC12A2 ATP6V1A HSD17B12 CNOT12 TCOF1 DDX24 ATP5MF-PTCD1 WDR70 PUM3 PRMT7 PSMD13 YEATS2 LBR ALDH7A1 COPB1 MED1 NUP98 HNRNPC TIMM23 MRPL45 PDS5A PGAM5 TWF2 FLNA RAB7A NOL9 SNRPB AKAP1 NME3 SSR4 PPP2R1A YTHDF3 PSMB2 PPP1R10 PRDX2 HNRNPL NFXL1 PSMA1 MCM6 FOXP4 UBE2M NOL11 SLC25A6 ZBTB21 APRT FABP5 BTF3 HNRNPM PTPMT1 ARFGAP2 CPSF1 MRPL37 GPI BRI3BP NOC2L COPG2 PDCD5 SSB WWC2 RPS10 RALY ARHGAP6 CEBPZ UQCC1 RPRD2 SART3 ILKAP MYO6 G6PD HNRNPR EIF3M VCL ACIN1 GPKOW RPL4 TMX2 PHB2 DDX18 PGK1 SF3A3 ATG2B ZNF622 FARSB PSMG2 HLA-A ACTN4 KPNB1 ZNF507 NUP155 NUP50 ELMOD2 SNX9 IK EMC3 NOC3L SLC38A2 KPLCE LAS1L LRIF1 ETF1 ARL8A PGAM1 BAZ1B RLF CISD2 HAT1 MSN RFC1 CUL3 SMAP1 USP14 CYB5R3 KCTD12 FLNB PPIB SNRPD1 TP53 NR2F2 GSTO1 LRP2 CAND1 MACF1 U2AF2 ATP5PB PHGDH POP1 SLC25A4 NUP107 HSPA1A EIF2A GALNT2 VPS25 COX4I1 RPL21

Column: mmc4.xlsx-SAINT_NT_SLD5_vs_HEK293-PreyGene; mmc4.xlsx-SAINT_NT_Analysis_SLD5_vs_NLS-PreyGene; mmc4.xlsx-SAINT_SLD5_NT_Results_interact-PreyGene
Genes (1320): GTSE1 RBM39 DDX39B YARS1 RPL18A CDC42BPA PSMB5 MTX2 CSNK2A2 PYGL RUVBL1 SAP30BP MDH2 ACAD9 BZW2 SMC2 RAB18 SNF8 IRS4 MYH9 SEC11A XRN1 EEF1E1 PRDX1 COXFA4 CUL3 CTNNBL1 NAA25 SFXN1 PIAS2 POP1 CYCS PTBP2 PAK4 APEX1 SMAP1 EEF2 EIF4A3 PSMB2 FTSJ3 SETD1A DDX17 WDR18 DDX42 SERBP1 SCAF11 SHROOM3 AP3D1 GAPDH RANGAP1 DSG1 SGO2 TOMM20 RPL13A FHL1 SLC25A1 FASN MTCH1 DDOST POLD1 MCCC1 EIF2AK2 VIM CCDC154 TMEM205 PTPA EIF2A CCT4 SEC23B SFXN4 EBNA1BP2 NUP153 STAU1 LRP2 WASHC5 GCN1 AGTPBP1 CCT6A HNRNPA3 BRIX1 RPL10A ST13 DCUN1D5 ZNF644 UBA1 NELFB MTDH SRP68 ATP5PO TCERG1 PRPF6 EIF3C HDAC2 OAT ELOB ADAR PRMT5 SLFN11 HNRNPF EIF3L PKM RPL18 SAR1A EIF3M MARK2 RESF1 IK LRRIQ1 PSAP NOC3L CBR1 CKAP4 PRRC2B PSMC2 TBL3 AP3S1 SUGP2 AZGP1 YWHAQ HSPD1 ABCF1 ME2 PSMB1 RAB3GAP2 JUP KMT2C LTA4H AIFM1 RPRD2 DSC1 PPP1CA CDR2 MAP4K4 VAPB CDK4 CLINT1 PTPN1 SEC16A PRRC2C NOL6 HSPA9 FAM162A NOP56 WWC2 UQCC1 SEC63 NNT CNN2 SYNGAP1 CHERP YTHDF3 RBM4 RPSA EEF1G ADSL RPL9 RAB5A TWF1 DCXR MOB1A RPL8 ARL1 MRTO4 ARCN1 PPIA FBLL1 DNM2 OSBP SUMO2 POLDIP3 H1-3 GON4L PSMG2 NAP1L1 DDX24 CLIC4 GTPBP4 RAB10 NAT10 SNRPC EBP RFC3 ELAVL1 VRK1 CTPS1 RARS1 GEMIN5 EIF4G1 EMD DHX30 YKT6 STRN GOT1 PDCD6 COPB2 NIPSNAP1 SURF4 DDX54 CPSF1 TJP1 FXR2 LIG3 SLK RPS27L RHOA G6PD FXR1 PSMA6 RPL7 PABPC1 HPRT1 SND1 EIF3D RBM25 RPL3 MLEC CNOT9 RPL27A PRKAA1 AHNAK COPZ1 HDAC1 ARID4A LIMA1 PGAM5 IFT74 RPL11 NDUFS3 CSDE1 ACO2 LRRC59 SRPRA PTPN11 CYRIB GTF3C5 NOP14 MED1 VDAC3 SCO1 YEATS2 CPNE1 ZC3H11A SNRPE CDC42 SMU1 MTHFD1L UBE2M KMT2A CGN CHD1L PRPS1 TIMM44 ADH5 EIF2S1 KIF23 RPL15 MMUT SLC12A2 AKR1B1 TRIM28 SIGLEC5 CFDP1 BCAP31 RPL7A AGL ILF2 MCM7 RPL10 LMAN2 H2AZ2 ITPR3 S100A8 CSNK1E NR3C1 FAM50A GPKOW PFKL HNRNPA0 GSK3A MGST1 COLGALT1 DIMT1 ERLIN2 BAZ1B H1-2 TXNL1 LRBA CDK5 AHSA1 CLTC SSB CISD1 POLRMT RPAP3 SERPINA3 RBM14 ELMOD2 RNMT CACYBP ARF3 CBS NAA50 OLA1 ATP13A1 RPS16 MTA1 PALLD ZC3H18 SRPK1 AGAP3 CAPN1 DBNL CDK1 LDHA DDX27 FKBP8 HSPA1A VPS26A ATAD3A SCAMP3 ATP5F1B SIK2 THOC2 RPS6 SLU7 CAP1 APRT RFC1 SLC38A2 CUL2 ACTN4 HDLBP CTSD NUP205 TRAP1 TFAM DRG1 RPL6 MYBBP1A SPCS2 RIF1 ANXA5 MAP4 RPL13 RBM17 NASP TUBB CYB5R3 MKI67 EPRS1 RLF DVL3 COPS3 CSTF3 OBI1 ZNF384 TPI1 PRDX2 PRC1 DEFA3 TBL2 FUS SMCHD1 ATG2B TRIM25 HSPA4 CEBPZ PES1 KPNB1 AP1M1 NSFL1C TIPRL COX6C COG2 MACF1 CALML5 RDX GLO1 NAE1 TNRC6A FAM120A MCM2 PIGR RBSN SYNCRIP SART3 KARS1 PPP1CB SMARCA5 RPL17 IPO5 KDELR2 AFDN VDAC2 PPIB RPS19 CARS2 PPIL1 HNRNPUL1 YWHAE ACTR1B CAMSAP1 RPL37A INTS12 PISD STAT1 CWF19L1 PRPF8 PSMD7 RANBP2 GFPT1 GPHRB DPM1 RAB14 VPS35 SSR4 FEN1 NOL9 FARSA UBN2 PPP5C BCLAF1 BTF3 SSRP1 SEC61B PTPMT1 YTHDF2 PRPSAP1 ELP1 ATXN2L CHMP4B PTBP1 PSMD6 CHEK2 ATP1B3 PITPNB JUN PSME3 HNRNPM NLE1 DKC1 RRM1 EIF4A2 HTATSF1 TOMM22 ARF4 MYBL2 NDUFA9 POLD3 FABP5 EML4 SMC3 TMED10 CHAF1A RAB13 AGPS BZW1 MIF PGM2 PCMT1 VCL TECR ALDOA CDIPT GNL2 EPB41L3 RPS20 ETF1 ALDH7A1 SEC61A1 RSF1 RPL7L1 EIF2B1 EXOC4 TSN GTF2I RPL4 CUL4A GINS4 TARS2 PSMD11 GNAI3 SNX2 YWHAZ NOP58 CCNB2 HNRNPU RO60 NUDT21 CRKL ARFGAP2 PLD3 EXOSC3 ESF1 HADH STAT3 KCTD12 RPS24 CKAP2 RPL22 NUP50 UBR7 CD2BP2 RECQL RCC1 TOMM40 UBAP2L ARPC2 PIK3C3 AP2S1 HSD17B4 RPS4X TTLL12 MRPS11 ARL8A RAB6A EIF2S3 KRT18 KIF20B WDR46 LRRC41 RPS10 ZNF207 CFAP20 TIMM23 CORO1C MAGT1 ARHGEF16 ATP6V1A ARHGEF2 PCCA PAFAH1B3 SMC4 PPP2R2A SART1 CYB5B GART EHD4 XRCC6 TBP CCT8 MDN1 NSF PUS7 DCUN1D4 RPS3 COPS4 MSH6 DEK B2M WDR70 USP7 ARFGAP1 H4C1 BCR RPL27 RPL30 RRP12 SLC25A4 RAB21 TMEM63A ARPC4 IPO9 NAMPT TNPO1 NME3 XIRP2 GLCE IQGAP1 DNAJB1 RPS25 PSMG1 ATP5MF NEDD1 MDH1 SDHA SRP54 TLN1 MDC1 SUPT16H PYGB APBB1 PRPF19 IARS1 CDC27 RPL23A SON ATRX EMC1 ETFB RAB7A PPP1CC VCP IGF2BP1 FLII RAN TSFM PPP2R1A ZNF507 ISOC1 SGPL1 ACTR1A LARP7 WARS1 RPL12 POLR2A ATL2 CCAR2 RRAGA IBTK SF3A3 CISD2 DNMT1 AP3B1 CFAP91 MGST3 ECPAS EEF1A1 SCAF4 EPB41L2 RPL21 PLCG1 XRCC5 GHITM STX12 TWF2 TOPBP1 RPS9 VDAC1 EMG1 CDC23 PDIA6 ACIN1 HM13 ORC2 ASNS DRG2 PCBP1 GLUD1 ATAD1 DERA VARS1 NUDC AGPAT3 SAMM50 ATP2A2 EEF1B2 CDC37 THRAP3 MYO1D KPRP CAPNS1 AARS1 CPNE3 ILF3 STAU2 STIP1 PGRMC2 SEC23A DDHD1 PGM1 RAC1 PRRC2A SRBD1 DAD1 CLUH PDCD10 ZGRF1 PFAS HSPBP1 CKMT1A RBM27 PPP1R10 HK1 PCNP PPAN PAICS CNDP2 GINS1 TOX4 STX7 HSPH1 ACTR3 PPM1A RHEB RPS5 FLNA CHAMP1 NUP93 RDH11 ACOT9 PRMT1 LRPPRC SLC3A2 ARHGDIA NKRF DCD TOP2A CKB NACA ARFGAP3 SEC22B ZMYM4 RNASEH2B FOXP4 HK2 RPL34 CAD TCP1 KIF5B RCC2 HP1BP3 EIF3B ATAD3B RRP1 PSAT1 BICD2 NUP98 ACLY WDR36 NOP2 SET PSMD1 TRIP12 RPN1 RPL38 NONO KNOP1 DDX47 SMARCA2 RTN3 ADSS2 GANAB MPG RAB35 EZR DHCR7 XRN2 BTF3L4 DHX16 EIF3G FDFT1 MCM6 CC2D1A PPM1G DDX21 NUP214 NOC2L RPLP0 FAM111B SPTAN1 EIF4G3 FRG1 TUBGCP2 KHDRBS1 SERPINH1 GALNT2 TAGLN2 TMEM43 L3MBTL3 LYAR CCDC25 POLR2B RPL14 YWHAB APOO RUVBL2 AHCTF1 EIF2S2 USP39 PSMD4 MAT2A SLC25A3 SLC25A12 PNP U2AF2 PRIM1 AKR1A1 HNRNPC NSUN2 SLC25A13 SUPT5H DNM1L NR2F2 TLE3 CAMK2G MACROH2A2 NSUN4 ATIC RPL5 WDHD1 H1-4 SLC16A1 MMGT1 MTCH2 ATP5PB CCDC22 AP2A1 EMC2 PWP2 TXNRD1 TOP1 HLCS DVL2 PSPC1 SNRPB MTHFD1 NDUFS2 DYNLL1 DHX29 LIMD1 HSD17B12 ATP1B1 BROX EIF4G2 DYNC1LI1 HACD3 NFXL1 GPATCH4 STT3A UBFD1 RBM6 CKAP5 SF3B1 SEC24C PRDX6 PRKACA KHSRP TNRC6B ERCC6L RIC8A PHB2 LCP1 COIL STMN1 PSMC5 NAA15 TPX2 GPN1 TMPO RPL29 TP53 YARS2 SNRPD3 LRIF1 HARS1 COPB1 DST MPDU1 BRCA1 MATR3 SLC25A6 PSMD2 ERO1A ATP1A1 RFC5 GTF3C1 TKT ORC3 UTP18 EIF4A1 VAT1 TMEM33 UBR4 VTA1 EPHX1 RPS23 MT-CO2 EIF3A NUDT19 WAPL ABCF2 MCM5 PRAF2 TRIP13 AKAP1 EIF3H LRRC40 CDK2 RPS15A LMNB1 ZFP1 KNL1 CDC73 OTUB1 ATR LMAN1 MMS19 DCDC1 IFIT5 ZNF622 CYC1 API5 HAT1 EFTUD2 HNRNPA1 ADNP NDUFS7 MCM4 NXF1 CCNB1 LARP1 NARS1 ELMO2 SLTM CHORDC1 TUBGCP3 LUC7L3 NUCLEOLIN UBAP2 SF3A1 FANCI NCBP1 PCNA RAD50 VPS51 SEC24A PHB1 DNTTIP2 MOGS S100A9 TMED9 BOD1L1 AAAS TBC1D15 SHMT2 PGM3 COX4I1 AIMP2 PIP DYNC1H1 SF1 PDS5A GOT2 MACROH2A1 TMEM38B DPP3 HAUS6 UQCRQ MPC2 A2M UTP3 SRPRB SNRPD1 CHD4 FBL UTP4 HEATR1 CCT7 XPO5 DDX5 ARHGAP6 SKA3 DARS2 TP53BP1 NIP7 DHX9 RPS2 SLC25A5 CNN3 DIS3 SORD VPS25 PDCD5 HNRNPL ZNF512 TRRAP RPA2 RPL19 PDIA4 MCM3 ATP5MK PUM3 HIGD1A DDX51 UFL1 HUWE1 RPS27 LBR PRKDC PIK3C2A GPATCH1 TMX1 SF3B2 KDSR PGK1 CHID1 METTL1 PRDX3 CALM2 HNRNPR SWAP70 KIAA1671 PDCL3 MSN DDX39A MYH10 XPO1 RPS29 CSE1L NOL10 RER1 GNA11 PGAM1 HNRNPA2B1 MRPS15 YTHDC2 COPG2 CSK RAB1A LANCL1 TAF9 ARF5 PCM1 HMGB1 TEX10 ANXA2 FARP2 NCAPH HSP90AB1 SF3B3 CAPN2 CLIC1 UQCRC2 PICALM PRKAR2A TBCB ASS1 RNF168 CTTN ILKAP PRKAG1 PREP TPD52L2 TOP2B CD2AP DHX15 ZC3H14 BSG ABCD3 SPCS3 MAP7D3 MAP2K1 SF3B6 PAFAH1B1 SALL2 SENP6 MRPL45 COPS7A PREX1 MYO6 JAGN1 ARAF NUP107 FASTKD2 KPNA2 UNC45A TPP2 RBBP4 IMMT ACTR2 RALY SNX5 ALDH3A2 RNPEP PSMA7 NUP210 SUB1 CMSS1 EMSY PSMB3 MTREX RRM2 ENO1 SPTBN1 PFKP TMX2 DDX18 CMYA5 ZFR CHD2 DNAJC19 POLA1 LIN54 EEF1A2 SERPINA1 PLS3 NCKAP1 PRCC AHCY LARS1 KYAT3 DVL1 RPS8 GSTO1 WDR75 NCLN RSL1D1 RBP4 TUFM SLC1A5 TCOF1 RPL28 FLOT2 KATNAL2 USP14 CCDC47 ACOT7 SNW1 HBS1L PSMD13 TYMS TSR1 CUL4B NPM1 NUP155 PDCD11 SUMO1 GATAD2B REEP5 PGD CUL1 ANKFY1 LDHB THAP4 RBMX PSMD8 CCNT1 RAPGEF6 MYH14 IPO8 GDI2 NSDHL AP1G1 RPS26 GNAS DDRGK1 HCFC1 PC NOL11 HSP90AA1 AMBP RPF2 RRP1B BRI3BP XPO7 UBLCP1 SFXN3 RPN2 U2SURP CCT5 PPP2CA TAF9B UBA2 PHGDH PSMA4 KIF11 HLA-A NCAPD2 PPP2R5D H3-7 PSMA1 SEC31A PEBP1 BPTF SNX9 PSMC1 PDLIM1 CNOT1 LAS1L NCAPG RPL24 LCLAT1 TAMM41 EIF3K WDR6 BLVRA PSMD3 KRI1 ANKHD1 VAPA TARS1 SERPINA5 CSTF2T ABCE1 CDCA2 SLC25A11 TOP3A CYFIP1 MTA2 SAFB RAB1B TIMM50 EXOSC9 IRAK1 ATP5MG NELFA FLNB AQR ZMPSTE24 DDX23 NCOR1 ESYT1 MYO1E ALG8 HNRNPK MAPRE1 FMR1 DDX43 CMBL MRE11 CDK13 KIFBP POLR1B MRPL37 SPART ZC3HAV1 TFRC KPLCE ANP32B IPO4 UPF1 HSPG2 CCT2 NCOR2 RBM10 CHD8 TENM3 BYSL MAD2L1 EIF5A TMEM97 FAM3C TARDBP GPI CAND1 DSP GAPVD1 SLC25A33 ACAT2 G3BP1 ANXA7 CAPZA2 PSME1 MYLK PRMT7 RAB5C SLC25A19 UBE2N PRPF40A BLMH SUGT1 NMT1 RBBP7 NPEPPS SRP14 PFN1 DPY19L1 CTNNA1 SNRNP200 ACSL3 MAPK1 AGT CANX CDK5RAP1 EDC4 CNOT12 ITPR2 JPT1 TALDO1 PKN3 EIF3F SMARCA4 FDPS GOSR1 SFPQ EMC3 PSMD12 RBM15 PA2G4 ZBTB21 SAFB2 PRPSAP2 GNA13 RPS13 ALDH18A1 FARSB RANBP1 NIFK GSTK1 NUFIP2 RPS11 APMAP CUL5 COPA ECI1 HSPA8 EXOSC10 UTP20 TTF2 ACACA CMAS RACK1 HSP90B1 RPA1 PFKM PUS1 ARPC3 MAP1B PARP1 RAB8A SDHB IPO7 DDX56 DDX6 RAB2A EIF3E MAVS DARS1 ATP5F1A

Column: mmc4.xlsx-SAINT_NT_Analysis_SLD5_vs_GFP-Prey
Genes (1365): RBM39 RAB8A CDK4 SNRPD1 RPL18A PSMD8 DNM1L KPRP MACROH2A1 RBM15 MYLK CYCS BYSL PDCD6 EXOSC3 TPD52L2 PPP2R2A TALDO1 SAP30BP PITPNB FBL RPS19 NNT U2AF2 FHIP2A WDR6 DHX9 DCXR ACTBL2 FARSA OTUB1 TARS1 USP7 RAN IRS4 HNRNPC LIN54 EIF4A1 EIF2B1 DARS2 RPL13A ITIH4 ZNF507 IPO7 ATP2A2 TMX1 POLR3A PGM1 RPL13 PGD TRIP12 LBR CDC23 GPKOW TBL3 GLUD1 PRPF40A SPDL1 RPS6 TIMM23 GDI2 DPYSL5 NOC2L MDN1 HAT1 DDX54 CARS2 MCM6 CSE1L MDC1 SMCHD1 NOP56 MYH10 IRS2 NUP88 XPO1 BRCA1 CFAP91 NASP PKN3 CFAP20 PGAM1 DSG1 DCUN1D5 CTNNBL1 PIH1D1 CLUH MRE11 TCERG1 RCC1 OBI1 DRG2 LTN1 YWHAZ ADSL NDC80 DEK RPS27L WDR18 TOP1 ALDOA BLTP3A TARDBP GLS PEX5 RPL3 NUP210 COPS2 SLC25A4 SLC25A3 ACTR1A NDUFA9 AP3B1 STAT1 HSPD1 NUP98 CHEK2 CSNK2A1 ATP1A1 COPS4 PPP1R9A EIF3F CCDC25 STAU1 RPL30 GOLT1B NARF MSH6 THOC2 ARFGAP1 EEF1B2 SIGLEC5 HNRNPA1 ARF3 RAB10 MAGOHB SKA3 KMT2A TARS2 CLINT1 RBM14 GEMIN5 IGF2BP1 STT3A EIF3L CPNE3 ATP5MF RFC3 H1-2 FAM162A TAB2 TKT HEATR5B DDX42 MYO6 FKBP8 FDFT1 LRBA VPS25 DSC1 SCAF11 RPF2 CD63 DNM2 RDX NKRF MYH9 RBBP7 SON TUBGCP3 RAP1B ZNF512 NOL6 RAB5A PTGDS PSMD6 TIMM50 RAB3GAP2 HSP90B1 ZYX BROX ATAD3B EPB41 YKT6 MRPS15 METTL13 CTSD PSMB2 ACAT2 RER1 DDX51 SLC25A33 CKAP4 TCOF1 LTA4H MTCH1 RPN2 AP1M1 DDX21 BRIX1 COPB1 UBA1 UBE2N RPL6 RPL12 ARPC2 BZW2 ELMOD2 ING4 HSPA1A PRMT1 CUL1 RPL28 PSMB5 DRG1 ANK2 TPP2 ADNP SLC38A2 PDIA4 LIMA1 PFN1 APEX1 DSP NME1-NME2 ARF4 PCBP1 LIG3 KIF5B ACIN1 STX12 GTPBP4 EIF5A CCDC22 CAP1 NARS1 API5 SRBD1 CC2D1A HNRNPU FAM3C CAD NIP7 ILK GALNT2 CDR2 CTTN OSBP GLO1 RPS26 ATP1B1 IFT74 NR3C1 PRDX2 SRPK1 CHAF1A OAT TAGLN2 PSMD11 CCT3 H3-7 CBR1 MAP3K7 PRMT7 SEC23B EMD EIF4A3 ATP5F1B H2AZ2 MATR3 RPS15A ZC3H11A FLNA PDIA6 DHX15 DNAJB1 KPLCE LMAN1 SART1 CNOT12 PREP SLTM IFIT5 TCP1 TYMS ATRX SENP6 CTPS1 TXNL1 AGL SEC24D COPB2 RPSA TMED10 TNRC6B TAF9B SERPINA1 SERBP1 FANCI SNRPD3 NCAPG2 CHD8 LRG1 PFKP STAT3 HPRT1 SRP54 EEF1G GLCE RSL1D1 AGPS PALLD UNC45A CSTF2T RAB21 ARF5 AFG2A JUN GON4L UTP20 CNN2 MYCBP2 BSG STMN1 CPNE1 CAPZA2 VAT1 ILF3 USP39 NSUN4 SLC16A1 TEX10 NUCLEOLIN EIF3K NCAPH TTLL12 DDX18 SART3 OLA1 EIF4A2 CANX ATIC RBM17 TWF2 IP6K1 NBAS RAB1A TOP2B ITPR3 LONP1 ATG2B WDR75 PHB2 NUP153 CGN ORC2 MORC3 YWHAE ATAD1 WAPL RPLP0 RAB18 RUVBL1 RRP1B ELAC2 PISD SAFB2 ZFHX3 CHAMP1 EMC1 APOOL NACA H4C1 CAPNS1 TMEM43 COX4I1 APBB1 SERPINA3 PRCC FASTKD2 ACSL3 PRPSAP2 AHSA1 MAST2 RPL5 ACTR3 KIF11 PSMC2 BIRC6 ZFR MPDU1 PSMD7 NAP1L1 PRKAR2A RAB6A RUVBL2 PLS3 GHITM UBAP2 TRIM28 ATAD3A SYNE2 SLK RBSN NMD3 IQGAP1 PSMD1 PSMD2 PSMD13 BRI3BP NEK1 AIFM1 PRKDC RIF1 DARS1 SNRNP200 WDHD1 RPS23 NOTCH2 RFC5 LDHB GFPT1 DDX39B EIF4G2 TUFM GSK3A ADSS2 DDX6 AMBP HADHA FRG1 GPHRB HACD3 ZSWIM8 MPG RANGAP1 RPS2 SUPT5H COPS7A RECQL DDX17 SF1 SUGT1 TFRC RO60 TBC1D15 ELOB RPS10 CCNT1 EIF2A RPS27 PLD3 RPGRIP1 RPL17 DAP3 CARS1 IRAK1 TRIM24 B2M AP1G1 SCAMP3 NEDD1 SEC61B DDX43 CACYBP EXOSC9 ECPAS PEBP1 HSP90AA1 NIPSNAP1 U2SURP HDAC1 RPS3A ANXA2 ZBTB21 DNMT1 NME3 PWP2 NDUFS2 ARHGAP6 SRPRA EXOSC10 ACTN4 LRIF1 NOP14 DEFA3 RAB5C ABCE1 NAA15 AKAP1 RPS29 FXR2 ATP5PO NCAPG ANKRD50 RTN4 DDX39A CRKL DDX3X TOMM20 CKAP2 STIP1 NPEPPS CKB ACLY KPNA2 COX6C RPS20 NPM1 NELFB UBE2O TAF7 DIS3 AHCYL1 SLC25A19 EHD4 DKC1 COPS3 MGST1 BTF3L4 CDC42BPA RDH11 PDCD5 IK ABCF1 TPI1 HSPH1 MCM4 DDX24 ZMPSTE24 CLIC1 DYNC1H1 NUP214 H1-4 NOP2 TLN1 ASS1 NUP50 DDX5 RHOA NAE1 MAP4 HNRNPR RPS5 FAM50A LCP1 KYAT3 PTPN1 RPL22 SHROOM3 EML1 PRDX1 FARSB SLC25A5 CLIC4 SUPT16H POP1 PGRMC2 ATP5MG SND1 PPIA PPP1CB EBP ARCN1 PIGR CCT6A LARS1 BICD2 IFT172 TUBGCP2 TSN MAPK3 VPS51 FHL1 NCBP1 MAP7D3 CFDP1 BZW1 H1-3 EBNA1BP2 LRP2 XRN2 CSTF3 CISD1 BRAF ACTC1 HLA-A RPS13 CROCC DYNC1LI1 KDM5C RRP1 RNMT UQCRQ KIF21A POLD1 ZC3H14 TMPO RBM25 GNAI3 RPL21 PRRC2C THOC5 L3MBTL3 EEF2 SLC35B2 A2M CCNB1 JUP NSDHL SPART AKR1B1 SYNCRIP ATP5MK ARPC4 CCT5 FASN YTHDF2 HSD17B12 ERO1A NSF COPA EIF3G TIPRL YES1 RBBP4 GNA13 HLCS AHNAK ZC3H18 MRTO4 PRPF38A SMAP1 CNOT9 EIF2AK2 PRRC2A PCBP2 NAA50 PRPS1 TMEM38B CDK2 VCL LUC7L3 TXNRD1 POLR2A PRRC2B VAPA NMT1 PAFAH1B1 VCP SNRPE NUDC POLR1B RAB7A UTP3 MOB1A PUS7 COG2 ALDH7A1 YARS2 USP14 XPO5 CSK TSFM BOD1L1 PYGL LRRC59 RAD50 PIK3C3 ERLIN1 ACTR2 DDRGK1 ZZEF1 AHCY RPL19 ARHGEF2 PCCA TSR1 MAP2K1 MTCH2 SHMT2 NUP155 SSR4 YWHAQ NSUN2 HEATR1 CDK5 PAICS RPS24 BTF3 GNL2 RRM1 TNIK MMGT1 CAMSAP1 ANXA7 LPIN2 ALDH3A2 CDC42 EDC4 LRRC40 CDK13 SPCS3 RPL7 KRT18 SEC24A CHD1L SUGP2 HNRNPL TWF1 VRK1 PDLIM5 SLC3A2 PSMD3 AARS1 SDHB HNRNPM SRP14 ZGPAT PPP1R10 PPIL1 RBM10 LCLAT1 EXOC7 STRN WASHC5 COLGALT1 TRAP1 RBMX BCR MTHFD1L FXR1 SMU1 TOMM22 SSRP1 GPN1 RALY CISD2 COQ8A VDAC1 SNRPB CPSF1 ANKHD1 TRIM25 RPS4X IPO4 GANAB SMC3 GPI MAT2A SERPINA5 PDS5A PPP2R1A AP2S1 LARP1 MTA1 TSLIG3A TP53BP1 AGTPBP1 YTHDF3 YEATS2 CAMK2D MTX2 YARS1 UTP18 PC MAPRE1 ST13 PTPN11 KNL1 CKAP5 SLC25A11 ANXA5 CSDE1 RPS11 PRMT5 UBA2 UBLCP1 CDIPT USP36 PSMG1 TP53 ZMYM4 EFCAB6 ALG8 AP3D1 RPL23A PSMD4 LIMD1 CTNNA1 CORO1B RRM2 GART GINS4 VPS35 PCMT1 HSPA4 MGST3 KCTD12 TENM3 ACO2 UFL1 PTBP2 INCENP DPP3 PSMB1 UPF1 RAPGEF6 ZNF622 PA2G4 STX7 FAF2 RPL10A PDCD11 GOT1 MDH2 JPT1 DVL2 CNN3 CCT7 TNRC6A PPP2R5D PPIB PSMG2 ARHGAP12 PPM1G SMC4 TOP2A AQR AP3S1 SUB1 MCM7 DYNLL1 PARVA AP2M1 TNPO1 CKMT1A S100A8 SLC25A6 RBM27 ETF1 APRT CCT8 TTN PSMA3 MTHFD1 ESF1 EIF3B RARS1 EIF2S2 TMEM33 ELAVL1 RPRD2 ARHGDIA SMC2 SNRPC SORD TOPBP1 CD2BP2 CDK1 CYFIP1 MAVS EEF1E1 PSME3 SALL2 UBN2 BCLAF1 PPAN HAS1 NONO GOT2 HSPA9 SEC23A ASNS ISOC1 TMED9 GAPDH CBS TECR HNRNPA2B1 LDHA DYNC1LI2 THRAP3 HM13 GPATCH1 PTBP1 VARS1 ARFGAP3 ARHGEF16 CYB5B RBM4 TMEM205 DVL3 PDCD10 XRN1 KIF20B PIAS2 TMEM97 ACACA DIMT1 HSDL2 CCDC47 TMEM63A CHMP4B PSME1 CUL2 CALM3 PKM NDUFS7 GSTO1 APOO CERS2 RPS3 ZNF207 SRPRB ANKFY1 EIF3A EIF3M RPL9 HARS1 RHEB ATG13 EIF3H PSMA4 MRPL45 NELFA MAD2L1 TIMM44 ZFP1 CDK5RAP1 PGM3 RPS17 NR2F2 RACK1 ERCC6L PFKL CHD2 UBFD1 RPL14 ATR CCAR2 ATP1B3 ARPC1B RANBP2 PUS1 PGM2 PARP1 RPL7A HDLBP AHCTF1 JAGN1 IQUB ANP32B FLNB VEZT EIF2S1 NSFL1C XPO7 CDC37 PPP1R18 STRN4 PRDX6 AP2A1 PPM1A PYGB PPP1CC HNRNPUL1 FDPS TOMM40 TTF2 POLD3 IL15RA REEP5 PSMA7 AGT EIF3C CORO1C CNDP2 KRI1 PPP2CA ZNRF3 PSMA1 HDAC2 RPA2 MDH1 RFC1 SFPQ MYBL2 DNTTIP2 ACOT7 MARK2 UTP4 RPL24 HSP90AB1 HSPA8 MCM5 NOP58 YWHAB CAND1 ZGRF1 MCM3 OCRL RPL18 VDAC2 MKI67 CUL4A DCUN1D4 HMGB1 WDR36 ATP11C RPL8 MAPK1 PDLIM1 SF3A3 PES1 CHORDC1 MRPL37 SNF8 EPHX1 MACF1 NT5DC3 MT-CO2 ADH5 ATP6V1A NAA25 NCOR1 NCAPD2 HNRNPA3 IPO8 DCP1A SLU7 TP53BP2 ANPEP PNP TOX4 RNF213 SNX1 HUWE1 LARP7 TPX2 LMAN2 BLMH COPG2 PSMC1 MYO1E RPL34 UBE2M GK MACROH2A2 EIF2S3 PRKAG1 NAT10 EMC2 PTPA LRPPRC ZNF384 MMS19 EMSY SDHA MRPS30 IARS1 RPA1 FUS MPC2 RPS6KA3 HSPG2 COXFA4 CYB5R3 GTF3C5 KIFBP INTS12 CHERP IPO9 KMT2C IMMT BCAP31 COIL RPL10 LAS1L EMC3 SSB MED1 SAMM50 POLDIP3 PHGDH BPTF GTF2I SERPINH1 SIK2 PGAM5 XRCC6 NUDCD1 MYO1D SURF4 USP47 DHX29 NIFK MCCC1 RAB2A PRKAA1 RPL4 ECI1 ME2 MTREX KIF23 PRPF8 TBCB DPM1 PDK1 RPL37A ILKAP RRP12 EXOC4 CRYBG3 SEC31A GTSE1 NCKAP1 CADPS2 RIC8A METTL1 EEF1A1 TUBB HTATSF1 PRAF2 SLFN11 SF3B2 GNAS MLEC RAB14 CAPN2 TAMM41 CD2AP NUP205 CCT4 WARS1 GINS1 RPS9 G3BP1 SF3B6 G6PD SLC25A13 SFXN1 HAUS6 RPS8 SPTBN1 BAZ1B FTSJ3 PRPF6 SF3B1 SCAF4 YTHDC2 HNRNPK ZNF227 FLII ESYT1 DDX47 PFAS PLOD2 SET POLA1 UQCRC2 VIM ABCD3 ANKRD26 LRRC41 VAMP3 CLTC HNRNPA0 PTPMT1 AGPAT3 NUDT19 CCT2 DDHD1 DNAJC19 SF3B3 POLR2B PHB1 RPL7L1 RPL27A BLVRA ABCF2 ADAR PPP1CA HSPBP1 ATXN2L MTA2 FMR1 EMG1 ACOT9 EIF3D SNX9 FLOT2 PRKACA AIMP2 TAF9 CWF19L1 MCM2 FEN1 NXF1 CYRIB RBP4 SNX5 PRPF19 NOL9 ORM1 EPRS1 CDC27 PSMC5 MYH14 EIF4G3 SEC22B CAPN1 DVL1 DBNL KHDRBS1 TRIP11 POLRMT RNPEP PFKM DDOST MSN PCNP PRDX3 NOL11 SAR1A XIRP2 NAMPT SUMO1 PDS5B ENO1 ITPRID2 NUDT21 GCN1 MAP1B SEC61A1 RAB35 DHCR7 ICE2 RPN1 HIGD1A SETD1A EFTUD2 VPS26A NUFIP2 PAK4 PSPC1 DHX16 CCNB2 GSTK1 PLCG1 C2CD2L GATAD2B MRPL22 MYBBP1A PPP5C GTF3C1 GPATCH4 CEBPZ TMX2 CMBL DNAJC11 KNOP1 ARFGAP2 PRC1 NUP107 PSAT1 RPL29 PSMD12 STAU2 RPL38 POM121C FAM111B FAM120A SMARCA1 PUM3 VTA1 CNOT1 SNW1 RPAP3 KHSRP CDCA2 KPNB1 EZR COPZ1 PGK1 SPEN SAFB RPL11 ARPC3 GNA11 RPL27 KARS1 PICALM EEF1A2 HCFC1 SMARCA5 ZNF644 RPL15 MTDH PLRG1 EFHD2 CUL4B HK1 ACAD9 VAPB HNRNPF RPS25 IPO5 ALDH18A1 CUL3 RAB13 RTN3 WDR70 ATP5F1A PREX1 NDUFS3 RPS16 DDX56 NOC3L TRIP13 SLC25A1 RSF1 MRPS11 SPCS2 SLC1A5 SF3A1 EPS15 RCC2 KDSR SEC24C KIAA1671 CSNK1E SEC63 ETFB ATP5PB ILF2 PLEC CHD4 AAAS WDR3 CDC73 EML4 NUP93 TTC28 CNOT3 CSNK2A2 SRP68 SEMA3D AZGP1 NFXL1 DROSHA SUMO2 EIF3E ERC1 LANCL1 ORC3 VDAC3 RAC1 XRCC5 DAD1 NOL10 MOGS SCO1 PRIM1 CYC1
